Paper: PMC13521847
Gene lists read by software from the paper's tables and supplementary files (Rummagene). Names were converted to human gene symbols, whatever the organism studied; row order is not kept.

Column: DataSheet2.xlsx-Supplementary_Table_S1-SLC_Family_Proteins
Genes (422): FLVCR2, LETM1, LETM2, LETMD1, MAGT1, MFSD2A, MFSD2B, MPC1, MPC1L, MPC2, MTCH1, MTCH2, NIPA1, NIPA2, NIPAL1, NIPAL2, NIPAL3, NIPAL4, NPC1, NPC1L1, RHAG, RHBG, RHCG, SFXN1, SFXN2, SFXN3, SFXN4, SFXN5, SLC10A1, SLC10A2, SLC10A3, SLC10A4, SLC10A5, SLC10A6, SLC10A7, SLC11A1, SLC11A2, SLC12A1, SLC12A2, SLC12A3, SLC12A4, SLC12A5, SLC12A6, SLC12A7, SLC12A8, SLC12A9, SLC13A1, SLC13A2, SLC13A3, SLC13A4, SLC13A5, SLC14A1, SLC14A2, SLC15A1, SLC15A2, SLC15A3, SLC15A4, SLC16A1, SLC16A10, SLC16A11, SLC16A12, SLC16A13, SLC16A14, SLC16A2, SLC16A3, SLC16A4, SLC16A5, SLC16A6, SLC16A7, SLC16A8, SLC16A9, SLC17A1, SLC17A2, SLC17A3, SLC17A4, SLC17A5, SLC17A6, SLC17A7, SLC17A8, SLC17A9, SLC18A1, SLC18A2, SLC18A3, SLC18B1, SLC19A1, SLC19A2, SLC19A3, SLC1A1, SLC1A2, SLC1A3, SLC1A4, SLC1A5, SLC1A6, SLC1A7, SLC20A1, SLC20A2, SLC22A1, SLC22A10, SLC22A11, SLC22A12, SLC22A13, SLC22A14, SLC22A15, SLC22A16, SLC22A17, SLC22A2, SLC22A23, SLC22A24, SLC22A25, SLC22A3, SLC22A31, SLC22A4, SLC22A5, SLC22A6, SLC22A7, SLC22A8, SLC22A9, SLC23A1, SLC23A2, SLC23A3, SLC24A1, SLC24A2, SLC24A3, SLC24A4, SLC24A5, SLC25A1, SLC25A10, SLC25A11, SLC25A12, SLC25A13, SLC25A14, SLC25A15, SLC25A16, SLC25A17, SLC25A18, SLC25A19, SLC25A2, SLC25A20, SLC25A21, SLC25A22, SLC25A23, SLC25A24, SLC25A25, SLC25A26, SLC25A27, SLC25A28, SLC25A29, SLC25A3, SLC25A30, SLC25A31, SLC25A32, SLC25A33, SLC25A34, SLC25A35, SLC25A36, SLC25A37, SLC25A38, SLC25A39, SLC25A4, SLC25A40, SLC25A41, SLC25A42, SLC25A43, SLC25A44, SLC25A45, SLC25A46, SLC25A47, SLC25A48, SLC25A5, SLC25A51, SLC25A52, SLC25A53, SLC25A6, SLC26A1, SLC26A11, SLC26A2, SLC26A3, SLC26A4, SLC26A5, SLC26A6, SLC26A7, SLC26A8, SLC26A9, SLC27A1, SLC27A2, SLC27A3, SLC27A4, SLC27A5, SLC27A6, SLC28A1, SLC28A2, SLC28A3, SLC29A1, SLC29A2, SLC29A3, SLC29A4, SLC2A1, SLC2A10, SLC2A11, SLC2A12, SLC2A13, SLC2A14, SLC2A2, SLC2A3, SLC2A4, SLC2A5, SLC2A6, SLC2A7, SLC2A8, SLC2A9, SLC30A1, SLC30A10, SLC30A2, SLC30A3, SLC30A4, SLC30A5, SLC30A6, SLC30A7, SLC30A8, SLC30A9, SLC31A1, SLC31A2, SLC32A1, SLC33A1, SLC33A2, SLC34A1, SLC34A2, SLC34A3, SLC35A1, SLC35A2, SLC35A3, SLC35A4, SLC35A5, SLC35B1, SLC35B2, SLC35B3, SLC35B4, SLC35C1, SLC35D1, SLC35D2, SLC35D3, SLC35D4, SLC35E1, SLC35E2B, SLC35E3, SLC35E4, SLC35F1, SLC35F2, SLC35F3, SLC35F4, SLC35F5, SLC35F6, SLC35G1, SLC35G2, SLC35G3, SLC35G4, SLC35G5, SLC35G6, SLC35H1, SLC36A1, SLC36A2, SLC36A3, SLC36A4, SLC37A1, SLC37A2, SLC37A3, SLC37A4, SLC38A1, SLC38A10, SLC38A2, SLC38A3, SLC38A4, SLC38A5, SLC38A6, SLC38A7, SLC38A8, SLC38A9, SLC39A1, SLC39A10, SLC39A11, SLC39A12, SLC39A13, SLC39A14, SLC39A2, SLC39A3, SLC39A4, SLC39A5, SLC39A6, SLC39A7, SLC39A8, SLC39A9, SLC3A1, SLC3A2, SLC40A1, SLC41A1, SLC41A2, SLC41A3, SLC43A1, SLC43A2, SLC43A3, SLC44A1, SLC44A2, SLC44A3, SLC44A4, SLC44A5, SLC45A1, SLC45A2, SLC45A3, SLC45A4, SLC46A1, SLC46A2, SLC46A3, SLC47A1, SLC47A2, SLC48A1, SLC49A3, SLC49A4, SLC4A1, SLC4A10, SLC4A11, SLC4A2, SLC4A3, SLC4A4, SLC4A5, SLC4A7, SLC4A8, SLC4A9, SLC50A1, SLC51A, SLC51B, SLC52A1, SLC52A2, SLC52A3, SLC5A1, SLC5A10, SLC5A11, SLC5A12, SLC5A2, SLC5A3, SLC5A4, SLC5A5, SLC5A6, SLC5A7, SLC5A8, SLC5A9, SLC60A1, SLC60A2, SLC61A1, SLC67A1, SLC6A1, SLC6A11, SLC6A12, SLC6A13, SLC6A14, SLC6A15, SLC6A16, SLC6A17, SLC6A18, SLC6A19, SLC6A2, SLC6A20, SLC6A3, SLC6A4, SLC6A5, SLC6A6, SLC6A7, SLC6A8, SLC6A9, SLC7A1, SLC7A10, SLC7A11, SLC7A13, SLC7A14, SLC7A2, SLC7A3, SLC7A4, SLC7A5, SLC7A6, SLC7A7, SLC7A8, SLC7A9, SLC8A1, SLC8A2, SLC8A3, SLC8B1, SLC9A1, SLC9A2, SLC9A3, SLC9A4, SLC9A5, SLC9A6, SLC9A7, SLC9A8, SLC9A9, SLC9B1, SLC9B2, SLC9C1, SLC9C2, SLCO1A2, SLCO1B1, SLCO1B3, SLCO1C1, SLCO2A1, SLCO2B1, SLCO3A1, SLCO4A1, SLCO4C1, SLCO5A1, SPNS1, SPNS2, SPNS3, SV2A, SV2B, SV2C, SVOP, SVOPL, TMEM165, TUSC3, UCP1, UCP2, UCP3, XPR1

Column: DataSheet2.xlsx-Supplementary_Table_S1-Unnamed_1
Genes (419): ANKH, FLVCR2, LETM1, LETM2, MAGT1, MFSD2A, MFSD2B, MPC1, MPC1L, MPC2, MTCH1, NIPA1, NIPA2, NIPAL1, NIPAL2, NIPAL3, NIPAL4, NPC1, NPC1L1, SFXN1, SFXN2, SFXN3, SFXN4, SFXN5, SLC10A1, SLC10A2, SLC10A3, SLC10A4, SLC10A5, SLC10A6, SLC10A7, SLC11A1, SLC11A2, SLC12A1, SLC12A2, SLC12A3, SLC12A4, SLC12A5, SLC12A6, SLC12A7, SLC12A8, SLC12A9, SLC13A1, SLC13A2, SLC13A3, SLC13A4, SLC13A5, SLC14A1, SLC14A2, SLC15A1, SLC15A2, SLC15A3, SLC15A4, SLC16A1, SLC16A10, SLC16A11, SLC16A12, SLC16A13, SLC16A14, SLC16A2, SLC16A3, SLC16A4, SLC16A5, SLC16A6, SLC16A7, SLC16A8, SLC16A9, SLC17A1, SLC17A2, SLC17A3, SLC17A4, SLC17A5, SLC17A6, SLC17A7, SLC17A8, SLC17A9, SLC18A1, SLC18A2, SLC18A3, SLC18B1, SLC19A1, SLC19A2, SLC19A3, SLC1A1, SLC1A2, SLC1A3, SLC1A4, SLC1A5, SLC1A6, SLC1A7, SLC20A1, SLC20A2, SLC22A1, SLC22A10, SLC22A11, SLC22A12, SLC22A13, SLC22A14, SLC22A15, SLC22A16, SLC22A17, SLC22A2, SLC22A23, SLC22A24, SLC22A25, SLC22A3, SLC22A31, SLC22A4, SLC22A5, SLC22A6, SLC22A7, SLC22A8, SLC22A9, SLC23A1, SLC23A2, SLC23A3, SLC24A1, SLC24A2, SLC24A3, SLC24A4, SLC24A5, SLC25A1, SLC25A10, SLC25A11, SLC25A12, SLC25A13, SLC25A14, SLC25A15, SLC25A16, SLC25A17, SLC25A18, SLC25A19, SLC25A2, SLC25A20, SLC25A21, SLC25A22, SLC25A23, SLC25A24, SLC25A25, SLC25A26, SLC25A27, SLC25A28, SLC25A29, SLC25A3, SLC25A30, SLC25A31, SLC25A32, SLC25A33, SLC25A34, SLC25A35, SLC25A36, SLC25A37, SLC25A38, SLC25A39, SLC25A4, SLC25A40, SLC25A41, SLC25A42, SLC25A43, SLC25A44, SLC25A45, SLC25A46, SLC25A47, SLC25A48, SLC25A5, SLC25A51, SLC25A52, SLC25A53, SLC25A6, SLC26A1, SLC26A11, SLC26A2, SLC26A3, SLC26A4, SLC26A5, SLC26A6, SLC26A7, SLC26A8, SLC26A9, SLC27A1, SLC27A2, SLC27A3, SLC27A4, SLC27A5, SLC27A6, SLC28A1, SLC28A2, SLC28A3, SLC29A1, SLC29A2, SLC29A3, SLC29A4, SLC2A1, SLC2A10, SLC2A11, SLC2A12, SLC2A13, SLC2A14, SLC2A2, SLC2A3, SLC2A4, SLC2A5, SLC2A6, SLC2A7, SLC2A8, SLC2A9, SLC30A1, SLC30A10, SLC30A2, SLC30A3, SLC30A4, SLC30A5, SLC30A6, SLC30A7, SLC30A8, SLC30A9, SLC31A1, SLC31A2, SLC32A1, SLC33A1, SLC33A2, SLC34A1, SLC34A2, SLC34A3, SLC35A1, SLC35A2, SLC35A3, SLC35A4, SLC35A5, SLC35B1, SLC35B2, SLC35B3, SLC35B4, SLC35C1, SLC35D1, SLC35D2, SLC35D3, SLC35D4, SLC35E1, SLC35E2B, SLC35E3, SLC35E4, SLC35F1, SLC35F2, SLC35F3, SLC35F4, SLC35F5, SLC35F6, SLC35G1, SLC35G2, SLC35G3, SLC35G4, SLC35G5, SLC35G6, SLC35H1, SLC36A1, SLC36A2, SLC36A3, SLC36A4, SLC37A1, SLC37A2, SLC37A3, SLC37A4, SLC38A1, SLC38A10, SLC38A2, SLC38A3, SLC38A4, SLC38A5, SLC38A6, SLC38A7, SLC38A8, SLC38A9, SLC39A1, SLC39A10, SLC39A11, SLC39A12, SLC39A13, SLC39A14, SLC39A2, SLC39A3, SLC39A4, SLC39A5, SLC39A6, SLC39A7, SLC39A8, SLC39A9, SLC3A1, SLC3A2, SLC40A1, SLC41A1, SLC41A2, SLC41A3, SLC43A1, SLC43A2, SLC43A3, SLC44A1, SLC44A2, SLC44A3, SLC44A4, SLC44A5, SLC45A1, SLC45A2, SLC45A3, SLC45A4, SLC46A1, SLC46A2, SLC46A3, SLC47A1, SLC47A2, SLC48A1, SLC49A3, SLC49A4, SLC4A1, SLC4A10, SLC4A11, SLC4A2, SLC4A3, SLC4A4, SLC4A5, SLC4A7, SLC4A8, SLC4A9, SLC50A1, SLC51A, SLC51B, SLC52A1, SLC52A2, SLC52A3, SLC5A1, SLC5A10, SLC5A11, SLC5A12, SLC5A2, SLC5A3, SLC5A4, SLC5A5, SLC5A6, SLC5A7, SLC5A8, SLC5A9, SLC60A1, SLC60A2, SLC61A1, SLC67A1, SLC6A1, SLC6A11, SLC6A12, SLC6A13, SLC6A14, SLC6A15, SLC6A16, SLC6A17, SLC6A18, SLC6A19, SLC6A2, SLC6A20, SLC6A3, SLC6A4, SLC6A5, SLC6A6, SLC6A7, SLC6A8, SLC6A9, SLC75A1, SLC7A1, SLC7A10, SLC7A11, SLC7A13, SLC7A14, SLC7A2, SLC7A3, SLC7A4, SLC7A5, SLC7A6, SLC7A7, SLC7A8, SLC7A9, SLC8A1, SLC8A2, SLC8A3, SLC8B1, SLC9A1, SLC9A2, SLC9A3, SLC9A4, SLC9A5, SLC9A6, SLC9A7, SLC9A8, SLC9A9, SLC9B1, SLC9B2, SLC9C1, SLC9C2, SLCO1A2, SLCO1B1, SLCO1B3, SLCO1C1, SLCO2A1, SLCO2B1, SLCO3A1, SLCO4A1, SLCO4C1, SLCO5A1, SPNS1, SPNS2, SPNS3, SV2A, SV2B, SV2C, SVOP, SVOPL, TMEM165, TUSC3, UCP1, UCP2, UCP3, XPR1

Column: DataSheet2.xlsx-Supplementary_Table_S2-Unnamed_1
Genes (10): GYS1, LRPPRC, NCKAP1, NDUFA11, NDUFS1, NUBPL, OXSM, RPN1, SLC3A2, SLC7A11
